Paper: PMC6921233 (part 1 of 2)
Source: Rummagene, which extracts columns of genes from supplementary tables. Genes are given as human symbols even where the study used another organism, and not in the table's order.

Column: main.nxml--Gene_Symbol
Caption: proteins are listed in Table S9. And the top ten DEPs were shown in **Table 1**  The top ten differentially expressed proteins of SW480 treated with serum EVsHBA1NLNRPS15GDAARMC8
Genes (5): VPS33A, UBA5, SNRPE, TPRG1L, CLIC5

Column: main.nxml--Gene_Symbol_1
Caption: proteins are listed in Table S9. And the top ten DEPs were shown in **Table 1**  The top ten differentially expressed proteins of SW480 treated with serum EVsHBA1NLNRPS15GDAARMC8
Genes (5): GDA, RPS15, HBA1, NLN, ARMC8

Column: mmc6.xlsx-DEPs_exosome_group_vs_PBS-Gene_Symbol
Genes (653): RBM34, GPATCH8, RPL29, SEC63, BAZ1A, UBE2V2, RPRD1A, OVCA2, CFL2, VWA8, ZC3H7A, DHX37, ANKFY1, SNRPA, SNX3, MARCKS, POGZ, TMED2, RPS5, STX7, THBS1, UBE2Q1, CKM, SHCBP1, SERBP1, RO60, RAD18, GCSH, ITCH, DTD1, HSDL2, EHMT2, UBR3, PHLDB1, APOB, SLC25A24, SNRPE, YTHDC1, SAMD1, TMSB10, ARPC5, MAPKAPK2, CUX1, EXOSC3, PRTFDC1, DBR1, MBNL1, RNMT, WDR18, SNRNP27, CCNH, TMSB4X, PSMF1, SPTY2D1, CAT, PPP4R1, NFS1, ARPC3, NUCKS1, MRPS28, TEX10, HADHB, DDAH2, SRRM1, FAIM, DNAJC1, WDR44, COPS8, MRPS14, APIP, UBXN7, HECTD3, TIA1, STAU1, ATP5MF, DDX55, RCN2, ADD3, CDCA2, DOCK5, ANAPC5, KIF20B, NLN, SLC25A3, MRFAP1, SAR1A, GTF2E1, CLPB, HPDL, AKT2, PELP1, P4HA1, NF2, EIF4A2, PLS3, ABCB6, LDLR, VTN, CHCHD5, GTF2E2, NFXL1, PLK1, BUB3, TRMT5, TPX2, MSTO1, TRMT6, ZNF512, ACTR1B, CD276, TRIM21, PURA, CDCA8, DPP7, PRPS2, PRPF3, RAD23A, FGA, GRB2, PMVK, TPRG1L, UTP3, TBC1D4, DCTPP1, CSDE1, CCDC47, DYNLRB1, TIMP3, FN1, WRNIP1, SLC7A5, NOL10, CHMP4A, UBE2M, LSM14B, M6PR, POLE4, SH3GLB1, CTBP1, CDC42BPA, RPLP1, ACSL5, FMR1, CDK12, FAM91A1, PRDX5, TRIP13, NQO1, LGALS8, EMC3, LAMTOR5, MBD3, ANLN, MRPL14, GTF2B, BRIX1, IMP3, HINT2, FKBP2, TM9SF3, CENPV, RAB9A, UBE4A, RDH11, ARL1, CYB5R3, HNRNPH3, CSTB, XPC, MRPL47, MACROH2A2, HK1, RAVER1, HADH, NDUFV2, PTGR3, EIF1AD, IGFBP4, ARMC8, BTAF1, NGDN, FDXR, SP3, PPP6C, DOHH, CC2D1A, C1orf35, SARS2, UBL4A, GDA, CCDC22, SMPDL3B, CPPED1, NARS1, TOMM40, ZW10, FECH, SKIC2, CHCHD3, RIOK1, RPS9, CPSF1, NOC3L, ABHD10, SLC35B2, SEC24B, PPP1R10, OTUD6B, LSM3, ARK2N, MORC2, OTUB1, GSTZ1, SRA1, MARCKSL1, RAB4A, DYNLL2, RHEB, TRIP11, LACTB2, TOMM6, TMA7, PDXK, RAD21, CHAF1B, RPL26, HSPB1, MORF4L1, MVP, SCAMP2, IGFBP2, TACC3, CBX8, NHERF2, TCERG1, SHPK, SRP19, SPTLC1, FGG, IDI1, CCDC51, SMC5, GSK3A, COA3, CDC123, PRKCI, GDF15, CLPTM1, PFKL, ECE1, UBE2E1, ATP5PF, PTMA, COA4, CRLF3, POLR1F, IMPDH1, ASMTL, NDUFA6, LSM6, PIK3R4, NDUFA5, IMPA1, DEK, MRPL15, NFATC2IP, MPRIP, MRPS25, ACTR1A, GLRX5, MLEC, TIMM13, UBA5, IRF2BPL, PITPNB, ACSL4, GCAT, STRBP, MRPS27, SNIP1, NEMF, CDC50A, METTL3, NTMT1, MRPL4, TBK1, C12orf43, SOD1, URB1, SH3BP4, DLGAP4, CLTB, DRG2, KGD4, MRPS34, OCLN, KRT10, ALYREF, PMS1, HTATSF1, MYO6, IPO9, MSI2, NNT, GNAI2, PIP4K2C, PSMB2, HMGN1, EXOC7, CEMIP2, POLE3, HEBP2, CCDC86, CAMSAP3, PFDN6, MTO1, UAP1, COG3, CTPS1, COASY, KIF21A, SAR1B, RING1, PTMS, PNPO, NRBP1, SDHB, CCDC43, SRSF6, RCL1, PTBP3, UBQLN4, WDR75, NDUFA13, KRI1, NPM3, GRPEL1, FGB, ADPGK, MAK16, EEF1E1, DENR, TRMT2A, STAM2, FAM162A, ABHD11, MDC1, RPL36A, UMPS, CDK7, S100A16, GMPPA, RPS27A, UQCRH, CAPZA2, OSBPL3, CTPS2, C5orf22, PHF5A, ZC3H11A, APOE, ENOPH1, RAB10, MCMBP, ITGAV, MSLN, TTC1, RBM42, ZMPSTE24, DMAP1, TACC2, MOB1B, RSF1, OSTF1, OPA1, TOX4, PBRM1, GFUS, GPATCH4, EPHB2, GRPEL2, MRPL46, VPS33A, KRT13, NVL, TPRN, GTF3C4, FAM177A1, AKT1, TOMM22, CPSF3, RTF1, SURF6, SUPV3L1, HGFAC, EHBP1L1, ZC3H18, ELF1, EPS8, LEMD3, EHD2, TRIM24, HDAC1, CENPF, ZNF787, PSMB8, PLOD3, KRT2, KRT1, SLC7A1, ZNF217, MUC13, RTCA, EIF3G, ECT2, RNF25, VASP, BCL2L1, YJU2, FHOD1, MKLN1, C3, GABPA, TYMS, MAN1A1, NSDHL, CANT1, LAMB1, KIF20A, LUC7L3, CDC25C, NOC4L, ATP6V1G1, GNAI3, UBFD1, WBP4, FAF2, ERH, VAMP3, C11orf58, UBTF, GALK2, TRIP6, KRT9, FIS1, BABAM1, POLR2D, MBOAT7, TRIM16, CPSF4, TM9SF2, ATAD1, ARF4, SEPTIN11, PGRMC2, TK1, CDC42BPG, DAZAP1, MIA3, MLH1, CPNE2, BRCC3, CNBP, CLPP, RPS6KA3, GNG12, NUP160, GTF3C2, TUBB3, PRKAR1B, KLC4, NCBP2, PRPSAP1, TTI2, RPF1, ACOT13, KPNA4, DNTTIP2, FLOT1, NIT1, RAB8A, LIMS1, DNAJC11, NMD3, KEAP1, HBS1L, COPS6, YY1, TNS3, EIF3M, P4HA2, SEC16A, HDDC2, DHX16, CLIC5, LLPH, GATC, RANBP9, PTPN1, PTGR2, SH3KBP1, IWS1, KIF3A, GRIPAP1, AHSG, CUTA, HIBADH, SLC25A4, RPA2, PDHX, RFX1, ZBTB7A, SYAP1, TRUB1, MTHFD2, ITPR3, CD2BP2, USP48, RPL8, GLB1, HLA-C, SELENBP1, LARP7, ARHGAP17, TXLNG, IRGQ, SART3, PAFAH1B3, UBQLN1, DNAJB6, EWSR1, TWF1, CHAMP1, KRT6A, STAG1, PITPNA, DBI, DCD, NAGK, C1QBP, PARVA, GOLIM4, BRAT1, SNAP29, PEX19, AGFG1, ALB, BPNT2, FLYWCH2, PBK, BICD2, EDC3, POLR2E, RBMXL1, ATXN2, NDUFS4, AP1S1, MRPL41, SEC24D, TMF1, AJUBA, POLA1, CAMSAP1, POLRMT, NPEPL1, ATL3, RRP1, GMPPB, KRT14, KRT16, PSMB6, TTC5, CMBL, XRCC4, GCLM, PTPN2, AGK, BCL10, AARS2, SNX12, ABCD3, TFG, ATP6V1A, ARPC5L, EIF4H, CDK4, RAB5B, PANK4, TRIAP1, PAWR, OSBP2, TSN, RNF114, FNDC3A, TIAL1, AKT1S1, SF3A2, SNX27, PPA2, NDUFAF2, HMGN2, CKAP2, COX6B1, TPM2, MEAF6, G6PD, RPL36AL, EPS15L1, PRSS23, OTUD4, ARGLU1, PCMT1, EML4, FLOT2, LSM2, PTCD3, MRPS22, STAMBP, SPCS2, PPP1R13L, UBE4B, U2AF2, ASL, EPHB3, DAP3, NOL9, SLC16A3, RPS15, STOM, LLGL1, ARHGAP5, IKBIP, SNRPB2, EPS15, AFG3L2, RBM19, PPWD1, CENPH, ILK, POLR3F, PF4, DNAAF10, CDC42EP4, OGFR, APOC3, CD47, EIF2B3, PKN2, MTCH2, HRAS, DNAJA1, ECH1, CIT

Column: mmc6.xlsx-DEPs_LCC_vs_RCC-Gene_Symbol
Genes (127): PTMS, AARS2, SEC24B, DYNLL2, IGFBP2, RPRD1A, COG3, GCAT, TRIP11, DDAH2, SOD1, TRIM24, ZMPSTE24, FNDC3A, GATC, IMPDH1, UBA5, TIA1, SARS2, IDI1, KRT10, DNAJC1, ANKFY1, ARHGAP17, NDUFS4, CCDC86, CENPV, TOX4, S100A16, APOC3, KRT14, MOB1B, URB1, NUP160, VPS33A, CKM, CNBP, KLC4, CAMSAP1, KIF3A, STX7, KRT9, TIMP3, SLC25A3, UQCRH, ARMC8, ARHGAP5, ANAPC5, PRPS2, ARK2N, RAVER1, UBQLN4, ZC3H7A, CPNE2, ALYREF, ARPC5L, RPLP1, AKT1, ABCB6, NFS1, PANK4, RBM42, CDC42BPG, PHF5A, PLK1, CLPP, HMGN2, ITCH, UBTF, FGA, TM9SF2, NF2, CMBL, ARPC3, KRT1, NOL10, SAR1B, SLC7A1, RPS15, UTP3, FMR1, STRBP, SPTLC1, GTF2E1, RAB8A, GDA, NLN, GCLM, SH3KBP1, EHMT2, POLE4, TPRG1L, MRPL14, ITGAV, ADD3, MTO1, EPHB3, MSTO1, DNAJB6, CPSF4, PTMA, KRT13, DDX55, HMGN1, SHPK, PGRMC2, KIF20B, BCL10, HDDC2, FAM162A, TRMT2A, AKT1S1, PIP4K2C, CDK12, MEAF6, SNRPE, NCBP2, MDC1, ERH, ASL, IPO9, KRT2, TBC1D4, PDHX, TIMM13, SERBP1, CLIC5

Column: mmc4.xlsx-cluster-Gene_Symbol
Genes (453): DDX3X, COL6A1, RBP4, F8, AGT, HBB, H1-3, PIN1, TMSB4X, SAA4, TNC, RAB7A, COL6A3, TSPAN9, CYB5R3, RAB4A, ENPP4, RAB1B, DYSF, SDCBP, PTX3, RPLP2, HLA-DRA, KRAS, EFNB1, GYPC, H2AC4, ATP2A2, RP2, H1-5, PSMA5, C8A, FCN1, CD59, VIM, CD14, CD47, VCP, PSMB7, DNAJB4, MME, SCARF1, TRPC6, MAPK14, THBS4, ATP2A3, PSMB5, MCAM, ANXA4, HSPA1B, AQP1, C4B, AARS1, C8G, GNAI3, SULF2, H2BC11, RPL6, SUB1, MBL2, EIF5B, BLVRB, NAPA, PDCD6, ADAMTS13, ECM1, ADAM10, NAP1L1, TMOD3, GNB2, APOB, ATP7A, SBSN, EPB42, HLA-C, HPX, ATIC, APOC2, ABI1, LRRC32, MYL6, PCBP1, MYO1G, MGAM, EIF3D, FSTL1, RAB5C, CEMIP, ATP11B, C4BPA, CFHR1, ASPN, QSOX2, KNG1, LUM, CFH, FABP4, CCT8, ICAM3, CFHR2, RAB35, PTPRC, SLC30A1, CYBA, TFPI, RPL19, HBA1, PSMB4, FTL, ITGA4, CD177, FN1, APCS, DNM2, AFM, SLC7A1, GPLD1, ABCB6, TFG, GLIPR2, ANXA5, MPIG6B, P2RX1, APRT, SAA1, ST13, PROZ, PTGDS, C1QB, LAMTOR1, PODXL, CLTC, SLC12A7, ANXA11, LAMTOR2, LYZ, LMBRD2, ITGAL, OLFM1, ANGPT1, GGH, PLTP, BCAM, SLC37A1, TGFB1, RDX, WBP2, HSPA8, ANXA6, SERPINF2, CBR1, MASP1, RAN, AZGP1, EPS8, CLCN3, GCA, ATP2C1, ITGA2, SNX3, PSMA3, CFP, HGS, ITGAM, RAP2B, COL6A2, RPL7, ESD, JCHAIN, C8B, ARHGAP45, NUCLEOLIN, IST1, HPSE, VTI1B, RAB8A, ANGPTL6, LGALS3BP, UGP2, APOC4, H4C1, CFHR5, HGFAC, SLC43A3, LRG1, HMGB1, SRSF6, PPBP, CD226, ST6GALNAC1, ANPEP, F7, OSTF1, RPLP0, PECAM1, FBN1, A1BG, ALAD, CCT3, CD82, STX7, ATP8A1, CD55, PI16, CCT6A, VAMP3, IGFBP6, DPYSL2, SERPIND1, SRSF7, CDH13, EHD4, RAC1, RAB14, PGD, ANXA3, ADCY6, PLXDC2, SLPI, ATP6V0D1, FGL1, CPNE3, SELP, RPS8, STX12, ALDOC, RAB3D, ANP32B, RHOG, LGALS3, C4A, C1R, SPP2, ADA2, EFEMP1, SPP1, TAOK3, SEMA7A, ATP6V1A, FTH1, SLC44A1, C3, RAP1A, ARRB1, TSPAN33, LY6G6F, TF, BTD, APOA4, RABEP1, CR1, RAB8B, SPN, ARL8B, HSD17B11, GC, EEF1A1, ERMAP, BMP1, A2M, MGAT3, ANK1, FCN3, CTSG, APOD, CNNM3, BSG, IGLL1, APOH, TCP1, THBS1, PDCD6IP, CCN2, AP1B1, CD36, LCN2, APOA5, SLC44A2, PTTG1IP, TFRC, FCGBP, AP3D1, VCAM1, SERPINB6, ITGB2, PIP4P2, SERPINA6, TSPAN15, FLOT2, STEAP3, SKP1, BANF1, GNAS, SERPINA7, OLFM4, ITGA6, SERPINA5, CDH5, GGT1, PF4V1, MPL, C1QA, RELN, CD151, NHERF2, CCT7, CLEC1B, C1RL, TM9SF2, LTF, RPS27A, STK4, STOM, SLC4A1, GLCE, CD40LG, SLC1A5, CHMP2A, SHBG, PON3, HSPG2, PSMA4, HPR, MYCT1, CD34, ALOX12, PYGL, CDC50A, ATP6V1B2, RAB21, RAB5B, RPL4, USP8, PSMA1, PON1, SLC2A1, TPM1, ATP1A1, C6, FYN, COLEC11, ANXA1, ATP6V0A1, PI4K2A, AP3B1, TGM2, AOC3, DEK, GOLM1, CAVIN2, SFTPD, ATP2B4, H1-0, ENG, VPS18, APOF, SRI, C4BPB, PSMA6, H3C1, C5, VWF, TTYH3, HEG1, ITLN1, TSPAN14, PLSCR1, LRP1, VAMP8, MPO, ITGA2B, PF4, PIGR, EPB41, OIT3, ANXA7, ABCC4, FCAR, ITGB1, PSMA2, CFHR3, H2BC12, LNPEP, ITGB3, TXN, TTR, CA4, P4HB, CPNE1, SELL, CHL1, PSMB6, M6PR, ATP1B3, S100A11, CYBB, MFGE8, SCAMP2, CLCA1, HLA-DRB1, DERA, VTA1, FLOT1, CD9, ARF4, CD5L, FAS, APOM, LCAT, TMEM87B, SRSF1, SERPINC1, PTPRB, CFI, TBC1D10B, TMEM63B, PRG4, RNF11, MASP2, CAMP, SLC7A5, FHL1, AK1, ARL6IP5, PSMB9, STXBP3, SERPING1, PLSCR3, IGSF8, SPARC, CYBRD1, NECTIN1, GDI1, PFKP, PSMA7, SERPINA3, GANAB, HBG1, C1QC, GP9, PROS1, BDNF, CPNE2, C1S, SLC16A1, PARP4, AMY2A, VPS4A, SMIM1, MVP, CD63, ALDH16A1, CD81

Column: mmc3.xlsx-original_data-Gene_Symbol
Genes (1713): SBSN, ARHGAP18, APOE, NUCLEOLIN, MFGE8, RAB31, ASPN, PSMB4, C8G, MEGF8, RAD23A, ENPP2, TNS1, APOA4, STMN2, RAB35, MMP9, PDIA6, ACTN4, AKAP9, DERA, SH3BGRL, MICAL3, RPS6, RNF11, LRRC57, NCKAP1L, ECM1, MPZL1, ADH1B, CYBA, KRAS, TSPAN32, TTYH3, LMBRD2, OLA1, ARPC1A, HYDIN, VAMP8, CD14, HM13, NRBP1, CFHR2, CR2, FLOT1, ALOX12, ALAD, MAPKAPK3, PGM1, LRRC59, RAB12, RPL3, SLC37A1, DIP2B, F5, MGAM, GRAP2, LILRA3, TRPV2, AARS1, PGD, UBASH3B, PI4KA, RABEP1, MLEC, ADISSP, HNRNPF, LCP1, CSRP1, FBN1, F9, PLXDC2, STUB1, SUGT1, NCK2, LAMTOR3, SLC2A3, PGK1, STK24, ITGA4, RPS8, CDC42, DOCK5, INPP5A, WDFY1, COPS6, TMED10, RBM25, PON1, S100A4, KPNB1, PSMA1, S100A7, NHLRC2, UBE2NL, COL4A2, PPIA, PARVB, PEPD, CDH23, RTN3, DAG1, BIN2, ANK1, GRN, HNRNPH3, FKBP15, ST8SIA4, PDLIM7, GSK3B, JAGN1, CPB2, RPL8, FCGR2A, DEFA5, XPNPEP2, TOP2B, GRB2, STOM, FSTL1, PLCB3, F7, MYO1G, CMTM6, PRKCD, EGFL7, CFH, CRISPLD2, CTSD, PSMD10, HNRNPK, YWHAE, COMT, SMIM1, TLN1, IQGAP1, YWHAB, AHSG, TTR, HPX, CD46, GUCD1, RAP1B, GPSM3, ATP2A2, RANBP1, LGALSL, GALNT7, CP, DNAJB1, APLP1, ALDH16A1, SPTAN1, SLC16A1, PTGS1, LRRC32, ACTC1, CNDP1, CDK5RAP3, PSMA4, PICALM, CD2AP, F13B, GSTO1, NPLOC4, NEDD4, LUC7L2, PRPF40A, EIF3I, HBB, SUB1, YWHAQ, NAPG, DNAJA4, LRSAM1, REPS2, ARF3, ANP32E, AZGP1, MYO1C, CYB5R3, ALDOA, ARF4, MAP1A, MFAP4, APOL1, PLSCR4, STAM, TUBA4A, MACROH2A1, LAMTOR1, CLIC1, OIT3, RELN, MOB1B, FGR, ORM1, STK11, MAPRE1, TSPAN33, RMC1, SMS, F8, VPS18, COTL1, PRKAA1, PROS1, ZMPSTE24, DDAH2, B2M, PLA2G7, PIP, BASP1, C1QC, STRAP, UGGT1, RIT1, LOXL3, PPP5C, MMRN1, GNAZ, ST6GALNAC1, RAB4A, MARCKS, PRKAR1A, BMP10, M6PR, SSC5D, DBH, C1S, PRKAR1B, NAP1L4, FBLN2, ATP11B, VPS4A, TBC1D24, EIF3A, CRHBP, NUCKS1, SERPINA1, RAB21, CDC37, SLC11A2, PDGFB, E2F5, HMGB2, HSD17B12, NCOA3, MUC5AC, STX7, NCSTN, C9, SRGN, C6, FAM3B, IST1, UBA1, VASP, KRT5, JAM2, PSMA5, KRT20, NAPA, SERPINA10, TMC8, DSC1, CD37, PPP1CA, EHD3, TAOK1, ATIC, H2BC12, GNB1, STXBP3, PCMT1, ITGB3, TGM4, GAPDH, SSR4, COLEC11, PSMA6, TLN2, GLUL, MAN1A1, BPNT2, F10, PGLS, SNRPD2, VPS16, SCYL1, LPCAT2, MAGED2, RNASE4, CASP14, CCN5, CA1, CALHM5, ATP6V0D1, CALD1, DBNL, GYPA, ALDH1A1, MYCBP2, PACSIN2, DUSP3, SLC2A1, PCOLCE, DPYSL5, THBS4, SOD1, FMNL1, FCGBP, STX16, PARP4, BDNF, CPN1, FBP1, FLNA, RETN, CD82, NDUFAF5, VTA1, FABP1, USP14, ITGA2B, TC2N, PECAM1, PAFAH1B2, TMOD3, ITPR2, VAMP7, VPS35, ACE, HABP2, PA2G4, ATP6V0A1, RAB32, CST3, S100A9, SLCO3A1, MBP, CLSTN1, POTEJ, SKAP2, VNN2, KIF14, VPS26B, APOA5, PF4V1, GPX1, GAS6, HMGB1, CA2, FGB, CD226, DEFB1, CRISP3, PTK2B, PTX3, SPP1, ZDHHC20, CD151, AKR7A2, HSD17B11, TOR2A, VCL, CFHR3, MANF, GYPC, HOOK1, EIF2S1, TALDO1, PSMB8, DNAJC7, TUBB4B, AHCY, TUBB, APOF, RAB8B, PDGFA, PLTP, PROZ, KRT13, VSIG4, STEAP3, RAD23B, THBD, FETUB, RAB2B, GNAQ, HGFAC, HYOU1, ALB, C4BPB, PRG4, SPARC, PCSK6, RUFY1, PDGFC, EPX, FGL1, FAS, S100A8, CORO1B, VPS37B, COL6A1, A2M, PRKCSH, MGAT3, MASP1, PLEC, SSR1, RARS1, SCN9A, ARPC5, DNAJB4, LGALS3BP, SLK, SERPING1, PCBP2, DYNLL1, HP, C5, CLIC5, MMP8, SKP1, KCTD12, RAB11B, PI4K2A, CNP, TRIM3, EIF5A, COL6A3, VCP, IGFBP2, PCBP1, EMILIN1, ENSA, RPL5, ACHE, SERPINA6, F13A1, CALCRL, TOM1, WAS, ERMAP, LAMA4, HSPA8, STK38, RHOF, ITIH4, PLEKHF1, TRIP10, TFRC, CRIP2, SLC6A9, RP2, CCT6A, ASAP2, ORM2, RGS6, CAB39, MON1B, RAB18, ATP1B3, UBE2V2, HEG1, SPTA1, MTAP, ADAM15, AP1B1, ATP2A3, NT5E, SNCA, GSTP1, CORO1C, RPS18, RAB8A, CNNM3, PPP1R12A, SLC12A7, P4HB, GNB5, TMEM63A, EHD1, COMP, FCN3, OGN, CD63, SAR1B, SAR1A, TMSB4X, LCAT, MYH11, AKT2, HLA-B, COL3A1, ZDHHC2, OSTM1, CD5, DNM1L, PEBP1, NCKAP1, ABRACL, CTTN, CHP1, OLFM4, CAPZA2, GPI, CD36, LAMC1, JAK1, KCNAB2, TOLLIP, CCT4, YES1, STX4, NUCB1, LAMP1, ATP7A, GNG11, EHBP1L1, BAIAP2, ITGAL, CR1, EPS15L1, SCAMP2, YWHAH, SIRPA, SPRYD7, TGFB1I1, CLCN3, ADCY6, AQP1, TTC7B, SERPINA4, CFHR5, RARRES2, LYN, ATP1A1, H2AZ1, SIGLEC9, EIF4B, S100P, CAPZB, PDIA4, TYROBP, PXDN, DCXR, SIGLEC5, VAPB, GNA13, C2, SLC12A2, CAPZA1, DEK, CD99, DPP4, KNG1, PRPF19, PLG, EIF6, MBL2, GRK6, SLC3A2, PSMB1, RALB, RPLP2, SNX12, CPNE3, PFKL, ACTBL2, ADAMTS13, GDF2, SEPTIN11, PTGDS, USP9X, SCP2, ACTB, DCTN2, COL1A1, PLEKHO2, PARD3, ADH4, SLCO4C1, SLC16A3, NSF, ACTN1, PIGR, CD81, TNFSF13, MRC1, PSMB7, CSNK1G1, YARS1, REEP5, PLS3, MATN3, HSPA5, APOB, SMOC1, LAMP2, LCN2, CFL1, ACP2, FTL, LBP, LGALS3, CIB1, RABGEF1, FBLN5, SIDT1, CD38, PDCD6IP, EFEMP2, STK4, H6PD, SACM1L, TOM1L2, PLP2, SLPI, SH3BGRL3, TXN, GGT5, ADD3, SRI, HEXB, SLC43A1, CDC42BPB, PDLIM5, IGLL1, EEF1A1, FDPS, APOC1, ABCC4, KCNQ2, CLEC12A, ATP2B4, ARSL, SF3B2, PRKCA, CFHR4, DNM3, AXL, KIF20B, BCAM, SUSD3, CYBB, BMP1, PRKAR2B, QSOX2, LAMA2, ABCB9, SIGIRR, SEC23B, IGF2R, SRSF4, YOD1, HSPE1, MYADM, EIF4A1, IDH1, LASP1, RPL6, ABTB3, PRKCB, RAB2A, TCIRG1, PTP4A2, PDIA3, PDAP1, PSMB2, RBM39, VAPA, THUMPD2, GPNMB, ACTR3, ILK, NHERF2, H2BC11, MSN, PSMB10, AKR1A1, FNTA, PSMA2, FCGR3A, C7, PAICS, RPL15, ACY1, ANP32B, TAOK3, HBE1, HPR, F12, CDC50A, CLDN5, RAB6B, PTPN23, MUC2, PRSS1, CTDSPL, PLEKHB2, CYP2C8, DNM2, ROCK2, ARHGAP17, HMCN2, SERINC3, GNAS, PTPN6, LRRC8C, RAB13, NEXN, DYNLL2, APOA2, FYN, EIF3H, CALCOCO1, BTD, TBXAS1, PEAR1, AP3S1, RSU1, C5AR1, FUCA2, HLA-DRB1, LIMS1, CLIC4, GAPVD1, THBS1, PON2, LALBA, SNX17, ERLIN1, KCNK6, NEO1, ITIH1, ZYX, SPP2, CAPN1, GNA11, EIF3L, LYVE1, CCT7, DSP, PCDH1, TMEM165, PRKACA, SRSF8, MVP, BPGM, DOK2, CHMP1B, PPP2R1A, SLC38A5, DENR, ITGA6, ACTR2, MYLK, SERINC1, CHGB, C1orf198, RAB27A, SLC2A4, SAA2, CSK, PIN1, ITGB1, VPS11, CHMP2A, NID2, COL4A1, ITGAV, HSP90AB1, YWHAZ, SLA2, RNASE3, CTSC, TMEM87B, ERAP1, HP1BP3, LTBP1, CORO1A, PTGES3, FABP5, ANXA4, UACA, HLA-DPA1, HSPG2, CKAP5, SERPINA11, BANF1, CD40LG, FLOT2, ATP6V1A, MGAT1, PLAUR, DSG2, CDH13, ANGPT1, FSCN1, PSMA7, HINT1, ANGPTL6, TMX1, SLFN14, ELMO1, APLP2, PPIL1, PFN1, RHCE, WIPF1, CLCA1, RECK, PYGL, RPS27A, KIT, PSMB6, HCK, EZR, NARS1, VWF, FTH1, RYR2, MINPP1, CARD9, CALR, MTHFD1, S100A6, ITGAM, AGAP1, PAPLN, ARL6IP5, ANPEP, C3, CAND1, PRDX2, ATOX1, SRSF1, KRT14, RPL23, EEF2, KRT1, FBXL20, VCAM1, UBE2O, TIMP3, TPM3, ENPEP, CNTN1, PTK7, RDX, C1QTNF3, APOC3, PPP1R7, GGH, NOTCH4, PLSCR1, CMIP, TGFBI, ESYT1, EIF3D, FCGRT, GPLD1, GNAI3, CDK5RAP2, ITGB5, GLCE, CKM, TEK, SNX3, CPN2, TBCA, RAB4B, CAST, CLTB, ARPC4, NDNF, INHBC, PDE5A, SEPTIN6, KRT77, LMAN2, RNASE1, MDN1, ANO10, GANAB, ROCK1, DYSF, EMILIN2, RAB9A, TNN, DNAJB11, SEPTIN5, TJP2, PITPNB, ALOX5AP, LDHB, GNB4, CD5L, PLXNB3, GPX3, S100A10, HCLS1, APOD, HAGH, CYP4F2, ST3GAL6, RGS10, RPL27A, CAMK1D, CD163, RAB27B, NUCB2, CFI, GNPTG, EDEM1, ADAM10, STIP1, DCN, STX12, WDR44, AP1M1, OXSR1, POSTN, TMC6, RFFL, SNAP23, ANO6, KCNH5, ANGPTL4, OLFM1, FHOD1, ALDH3B1, JUP, APOA1, ECE1, ENG, MPP1, SLC12A6, DMP1, PRKCQ, CD44, TRPC6, MUC17, SFTPB, ANTXR1, RPL19, DPP3, EIF3B, GTPBP10, LRP10, PYGB, DOK3, SERPINB9, CHMP4B, TSPAN18, ANXA2, ARPC1B, LYZ, RAB3D, SERPINF1, TIMP2, FHL1, AP2M1, FN1, XPNPEP1, CNN2, SRC, IL6R, RAP1A, RPA4, ERP44, TESC, STX11, EFR3A, F2, ENPP4, TPP2, SRRM2, BPI, PCYOX1, MMP25, RBP4, HSD11B1, FAM177A1, ITGA1, INHBE, HLA-C, ABI1, AGT, TNFRSF10C, SLC4A7, TFG, APRT, VTI1A, TMED2, TPI1, TFPI, S100A11, MMP2, ANXA7, CCT5, CD69, ST13, TMEM40, ATP6V1E1, MYH9, SPATA1, NHERF1, BLVRA, LNPEP, MNDA, SYK, ENDOD1, SERPINA3, PTPN11, LTA4H, CAT, ANXA6, PPM1A, SEMA7A, SELPLG, HSD17B4, BCL2L1, MGLL, STXBP2, SEPTIN9, ADAMTSL4, ALPL, TSPAN2, ACVR1, GNG5, ELANE, ITGA5, TKT, FCN2, ACSL4, CACYBP, SND1, BPIFB1, SLC30A1, ANXA1, TTC1, ANXA3, G6PD, AP2A1, ATRN, RAB5B, DDX3X, FGG, USP8, SSRP1, TMED5, PSAP, WDR1, PIP4K2A, RHOA, FABP4, CD58, PSMB9, TMT1A, PTTG1IP, PFKP, PRP4K, PNP, ADD1, RAB11FIP1, ACOX1, SLC2A2, MED12L, UGT2B7, CASS4, FAM151A, TMEM9B, NT5DC1, ANXA11, C12orf75, COL18A1, YWHAG, EIF3CL, IGF2, RPLP0, PI16, CSTB, PRDX1, TYK2, SCARF1, CCS, RPL4, CCN2, SERPINE2, CD177, SDCBP, CCRL2, VTI1B, SPTB, FCER1G, PRPSAP2, MASP2, RPS3A, CYFIP1, SLC6A1, MUC19, B3GNT2, ITGA2, FAF1, CTSA, MBOAT7, SNAP29, PPM1F, RAC2, GOLM1, CCDC141, RALBP1, NPEPPS, TNC, BSG, DIAPH1, GLRX, RHOG, SPARCL1, HPCAL1, GP6, CLTC, GGT1, CD53, MME, PPIB, COL1A2, HLA-A, APCS, MCAM, KRT10, HPRT1, HLA-DRA, FBLN1, RASAL3, GNG2, TNXB, PDGFD, TCP1, RTN4, RAB1B, FAH, PPCS, THRAP3, SVEP1, GLO1, CDA, SRSF3, RAP2B, TPM4, TPD52, FCGR3B, CTSS, SHBG, ACLY, MINK1, XAB2, BAG5, MGP, EEF1B2, GYS1, FN3K, LAMTOR2, SLC38A10, TMEM106B, UBE2N, CD55, FGFR1, RHBDF2, GAR1, TUBB1, ACIN1, UNC13D, APP, BGN, IL6ST, GNB2, PDCD6, PTPRF, JMJD6, PGLYRP1, KRT16, CCBE1, DENND3, ACP1, EPB42, SPINK5, ESAM, CTSG, NAGK, CCDC40, ARL15, MOB3C, WBP2, FZD5, CHL1, SLC7A5, ECSCR, MPL, OSTF1, TSPAN15, PSTPIP2, CILP, MIF, ACTR1B, TXNDC5, S100A12, PSMD11, AK1, CD93, RAB1A, RAB37, SEPTIN7, GABARAP, HTRA1, MRI1, BLVRB, UCHL3, HNRNPU, CCL14, GP9, PODXL, C1QB, PON3, LTF, FCN1, ABCC1, FRMPD1, UGP2, KRT85, UROD, MYCT1, IQGAP2, TPT1, GPX4, EIF5, CLIC2, RASGRP2, CFHR1, EHD4, OLR1, PRSS23, GLOD4, ATG9A, DPYSL2, GIMAP7, C1QA, TBC1D10B, AFM, IGSF8, EIF5B, GABARAPL2, TSPAN9, GDI1, SRSF6, CPNE1, HSPB1, SLC1A5, DKC1, FGA, BST2, UBA7, SERPINB1, DAD1, LUM, XRCC5, CLEC3B, SUMO3, UFC1, SELENBP1, FERMT2, CD59, MYH6, PZP, ICAM2, CFD, MDH1, H1-0, SELL, TRA2B, HMBS, PLSCR3, ICAM1, SLC44A1, CISD2, GSN, DAAM1, RPL26, CRP, AMY2A, PGRMC1, DCTN1, TMEM9, MAN2A2, PRG2, ATP1B2, SYNCRIP, PI4K2B, SERPINF2, AP1G1, PLVAP, PEBP4, GNAI2, TIMP1, SPTBN1, SPPL2A, GUCY1A1, ACSL1, F11, DSG1, SLC4A1, DYNC1H1, CXCL12, APEH, PTPRA, INF2, APMAP, GOLGA7, SERPINC1, MST1, P2RX1, FASN, EFNB1, CFB, NUDT6, RPL13, PTPRC, ART4, PTBP1, DDOST, ABCA13, USP5, SFTPD, KLKB1, IGFBP4, MARCHF8, NCAM1, PFDN6, SUSD1, DSTN, LRG1, SCFD1, HSP90B1, BRK1, GCA, ICAM3, MYO18A, CAMK2B, MUC5B, CANX, CSF1R, EPS8, ATP6V1C1, GSR, MPO, SERPIND1, ITGB2, H1-10, JAM3, ITM2B, IL1RAP, PIK3CG, GCLM, HSPA4, ADCY10, LPA, MUC3A, PIP4P2, IGFBP1, VIM, FCAR, HLA-F, EEF1D, SYTL4, MTSS1, RUVBL2, CDH5, ANXA5, MNAT1, RASA1, CTSB, CHMP5, RGCC, LMAN1, NPM1, SLC9A6, PRDX6, PLXND1, BTK, MYL6, TARS1, EXOC3L4, H1-3, PF4, EPS15, ASGR2, CCT3, VAMP3, AP3B1, BROX, ALDOC, AKAP19, SULF2, SERPINA5, PRAP1, IGFBP5, GP5, PDCD10, EPB41, WASF2, CST6, MGAT4B, MAN2A1, BTN3A1, VPS28, GLIPR2, TRIM58, MLF2, RPL35A, UBAC1, EXOC3, MADD, SRSF7, TAGLN2, HNRNPC, TWF2, AOC3, CNDP2, ABCB6, DNAJA2, AP3B2, STIM1, PPARD, KIF2A, SYN1, MAPRE2, IGF1, ADIPOQ, CYB5A, KCNN4, PGLYRP2, SAA1, AMBP, TXNRD1, LGALS1, SDC4, PLBD1, ATP2C1, APOH, CPNE2, TSPAN14, ZNF648, C1RL, AP3M1, DDT, BCHE, PLAA, TF, LCP2, AHNAK, BRMS1, LAP3, DCD, ADH5, PTPRS, SUN3, TREML1, SLC43A3, SLC6A4, GP1BA, CLEC11A, RPL36A, RPL18, CCL5, FAM20C, TPM1, PKHD1L1, FERMT3, STARD3, ACSL3, CHMP6, PSMC1, SERPINA7, CD109, CCT2, PABPC1, C14orf180, SVIP, RPL7, COL6A2, EVL, ATP6AP1, ENO1, CYBRD1, EFEMP1, NBEAL2, PRAM1, CLU, HBD, RAN, RAB14, FGL2, WASF3, SLC40A1, ATP6V1B2, GYG1, KRT2, GMFG, PPP1CC, PLEK, ANGPTL3, ITLN1, FPR1, PSMB3, EXTL2, OAF, LDHA, TSG101, C1R, ABI3BP, LHFPL2, C4BPA, F11R, HEBP1, HRG, ESD, RHEB, ARPC2, KRT6A, ANG, PRPF38B, NAP1L1, SERPINB6, GC, ATP8A1, HYAL1, PGM2, PEF1, UBA5, C8A, PTPRB, SAA4, RIC8A, MFAP2, CD9, RPS12, A1BG, VAT1, RAB7A, PRTN3, NRP1, CDH1, ZC3HAV1, COLEC10, ADAM17, PLA1A, ARHGDIB, EVA1B, UBE2K, PPBP, HLA-DPB1, AADAC, ITPRIPL2, CPQ, ARRB1, C8B, SQSTM1, ROBO4, ADAM9, APOM, ENO2, MT1G, DOK1, CALU, RAB5C, RRAS, CAP1, XPO1, IL17RA, STX8, KALRN, SHANK3, AHSP, PROC, ARPC3, PTPRJ, ALDOB, IGFBP3, DNAJB2, CRKL, BST1, SRRM1, PSMB5, GDI2, C1orf56, MEMO1, CD34, LOC102724971, CCT8, IGFBP6, NOTCH1, LAT, ITIH2, SLC44A2, AP3D1, LRBA, CRISPLD1, RAB10, LY6G6F, ARCN1, SLC7A1, GALC, B4GALT1, WASF1, NIT1, ARL8B, CAMP, IGFALS, LMF2, PSMD9, HPSE, DBI, CACNA2D1, SLC29A1, DNAJA1, CLEC1B, MYO1E, LPL, DOCK10, CFP, TXNRD3, GMPR, LCK, RPN1, TGFB1, PRDX5, GTPBP2, MIA3, LSR, CETP, CA4, APPL2, GDAP1, EWSR1, AGRN, PSMA3, MDK, CD47, PDLIM1, RASA3, EFTUD2, TUBA1C, TM9SF2, CRTAC1, TMEM63B, LRP1, WARS1, VSTM1, HSP90AA1, VNN1, VTN, CAPNS1, TRIM7, PLA2G2A, ATP2B1, PKM, PARK7, SELP, QSOX1, KEL, TIE1, SNRNP200, TAF4B, VCAN, CRLF3, UBXN6, MAPK14, UNC5B, RAB6A, SOD3, NID1, HBG1, TXNL1, SLC14A1, PLXNB2, TGM2, RNH1, VASN, CLTA, TBCB, HGS, DNAJC5, RPS5, ITIH3, CYSTM1, PLXNA4, RAC1, PRPF8, PRKACB, SPAST, ARHGDIA, H1-5, CES1, APOC2, ERP29, TIPRL, KRT9, NAMPT, CYRIB
